Paper: PMC11096380 (part 5 of 6)
Gene lists read by software from the paper's tables and supplementary files (Rummagene). Names were converted to human gene symbols, whatever the organism studied; row order is not kept.

Column: 41467_2024_48195_MOESM8_ESM.xlsx-InN2-gene
Genes (395): ABLIM3, ACAP3, ACTB, ACTG1, ACTL6B, ADAM23, ADCYAP1, ADGRG1, AFAP1, AFDN, AHDC1, AKAP6, AKT2, AKT3, AMER2, ANKLE2, ANKRD10, ANKRD13B, ANP32E, AP2A2, APBA2, APC2, ARHGAP33, ARHGEF2, ARL6IP4, ARMC8, ARRB2, ARRDC3, ARVCF, ASH1L, ASXL1, ATP8A1, ATRX, AUTS2, BAHCC1, BAIAP2, BARHL1, BARHL2, BAZ1B, BCAR1, BICD1, BOC, BPTF, BRD1, BRD2, BRD7, BRSK2, BTBD3, C11orf58, C12orf57, C2CD5, CACNA2D1, CADM3, CALD1, CAMKK1, CAND1, CASC3, CASK, CBFA2T2, CBFA2T3, CBX5, CCDC88A, CCND2, CCNG2, CCNL2, CCSER2, CD24, CDK2AP1, CDK5R1, CDK5RAP3, CDK9, CELF1, CELF2, CELF5, CENPV, CEP170, CFAP298, CHCHD2, CHD2, CHD3, CHD6, CHD7, CHID1, CKAP5, CLASP1, CLCC1, CLK1, CNIH2, CNR1, COPA, CPSF6, CRAMP1, CRMP1, CSAD, CSNK1E, CSTF3, CTNNB1, CXXC5, CYTH2, DAAM1, DACH1, DBN1, DCAF16, DCAF7, DCTN2, DCX, DDAH2, DEK, DHX15, DHX36, DIPK2A, DMTF1, DOT1L, DPY19L3, DPYSL3, DVL3, DYNC1I2, EBF1, EBF3, EEF1AKMT2, EEF1G, EEF2, EFS, EHMT1, EIF3L, EIF4A1, EIF4EBP2, ELAVL2, ELAVL4, ELP4, ENAH, EPB41L4A, EPC1, ERBIN, EZH2, FAM107B, FMNL3, FNBP1L, FOXP2, FRMD4A, FUBP1, FUS, FZD3, FZR1, GABRB3, GATAD2B, GATD1, GNG4, GOLM1, GPATCH2L, GPC1, GPC2, GPCPD1, GPM6A, GPR173, GRIA2, GSE1, GTF2I, H1-10, H1-2, H1-3, H1-5, H2BC21, H3-3A, HDGFL3, HELLS, HES6, HMGB2, HMGN1, HNRNPA0, HNRNPA2B1, HNRNPA3, HNRNPD, HNRNPDL, HNRNPH3, HNRNPU, HNRNPUL2, HP1BP3, HSP90AB1, IDUA, IGFBPL1, ILF3, INSM1, INTS11, IP6K2, ITGA7, JUND, KAT6B, KCNJ6, KCNQ2, KCTD3, KDM1A, KIAA0408, KIF1B, KLF12, KLF7, KLHDC8A, KMT2E, KMT5B, LAMA5, LANCL2, LARS1, LDB1, LHX1, LRRN1, LTBP3, LUC7L3, MAB21L1, MAGED2, MAML1, MANEAL, MAP2, MAP4K4, MAP6, MAPK10, MARCKS, MAST1, MCM7, MCTP1, MDGA1, MDK, MDM4, MEIS1, METRN, MEX3A, MGP, MICAL1, MIDN, MLLT11, MSI1, MSRA, MTA1, MTCL3, MXI1, MYEF2, MYL6, MYO16, NCAM1, NEDD4L, NELFCD, NELL2, NEO1, NEUROD1, NFIA, NFIB, NFIC, NFIX, NHLH1, NKAIN1, NOVA2, NPDC1, NR2F1, NR2F2, NRN1, NRXN1, NT5DC2, NTNG2, NUCKS1, OGA, PAGR1, PAM, PAX6, PBX1, PCGF3, PCMTD2, PDE1C, PELI2, PHC2, PHF14, PHF20L1, PHF3, PHTF1, PIP4K2B, PKD1, PLCG1, PLXNB2, PLXNC1, PNN, PNPLA2, POGZ, POU3F3, PPP2R2C, PRDM8, PROX1, PRRT2, PSIP1, PTMS, PTOV1, PTPRK, PTPRS, PUM1, PUM2, RACK1, RAP1GAP2, RASA1, RBM15, REC8, RERE, RFX3, RHOBTB3, RIMKLB, RNF130, RNF44, ROBO1, ROGDI, RPAIN, RUFY3, SATB1, SCARB2, SCRIB, SEMA6A, SESN3, SETBP1, SEZ6L, SFPQ, SFRP1, SGCB, SH3GL2, SH3PXD2A, SHF, SLC25A22, SLC44A2, SLTM, SNAPC3, SOX4, SPAG9, SPNS2, SREBF2, SRRM1, SSBP2, SSR2, ST18, STAG1, STK25, STMN2, STX3, SUGP2, SUMO2, SUN2, SYNE2, TBC1D9B, TBCD, TBL1XR1, TCERG1L, TCF4, TFDP2, TIA1, TIAM1, TMED4, TMEFF1, TMSB10, TMSB4X, TNKS, TOP2A, TOP2B, TPGS2, TPR, TRAK1, TSPAN18, TSPAN4, TTC3, TUBB, TUBB2B, TUT4, TXNIP, U2SURP, UBA52, UBE2E3, UBE2I, UBE2QL1, ULK1, UNC5C, UNCX, USP22, USP48, VASH1, VPS13B, WDR33, WDR6, ZBTB20, ZEB1, ZFP91, ZIC2, ZIC5, ZMYM4, ZNF117, ZNF292, ZNF337, ZNF493, ZNF544, ZNF644, ZNF664, ZNF704, ZNF711, ZRANB2

Column: 41467_2024_48195_MOESM8_ESM.xlsx-Oligo3-gene
Genes (349): ABCA2, ABHD17B, ABLIM2, ACAT2, ACTB, ACTN4, ADAMTS4, AGAP1, AGPAT4, AMER2, AMOTL2, ANAPC5, ANK3, ANKS1B, ANLN, APBB1, APCDD1, APLP1, APOD, ARHGAP1, ARHGAP23, ARHGEF10, ARHGEF2, ARL8A, ASIC1, ASPA, ATG4C, ATP1B1, ATP8A1, BACE1, BAZ2B, BEST1, BIN1, BNIP3L, BPNT2, BRF1, BZW2, C1orf122, C1orf198, CA2, CADM4, CAPN3, CARNS1, CD22, CD47, CD9, CDK18, CERCAM, CERS2, CLASP2, CLASRP, CLDN11, CLDND1, CLIC4, CNP, CNTN2, COL16A1, COL4A5, COLGALT2, CORO2B, CPD, CPOX, CREB5, CRYAB, CSRP1, CYB5R2, CYP51A1, CYTH1, DAAM2, DAZAP2, DBNDD2, DDR1, DDX17, DENND5A, DHCR24, DIP2B, DIXDC1, DLG1, DLG2, DNAJA4, DNAJB2, DNM3, DOCK10, DPYSL2, DST, DYNC1I2, EDIL3, EEIG1, ELAPOR2, ELAVL3, ELOVL1, ENDOD1, ENPP2, EPB41L2, EPN2, EPS15, ERBIN, ERMN, EXOSC10, FA2H, FAM107B, FAM124A, FAM13C, FAR1, FDFT1, FEZ1, FGFR2, FIS1, FMNL2, FNBP1, FNTA, FNTB, FRY, FRYL, FTH1, FUT8, GAB1, GAS7, GATM, GDE1, GIPC1, GLTP, GLUL, GNAI1, GNG7, GOLGA7, GOLIM4, GPM6B, GPR37, GPRC5B, GSN, H2BC21, HAPLN2, HCN2, HEPACAM, HHIP, HID1, HIPK2, HMGCR, HMGCS1, HOOK3, HSPA2, HTRA1, IGSF8, INF2, INSIG1, IPO13, ITCH, ITGB8, JAM3, KCNJ10, KCNMB4, KIAA0930, KIDINS220, KIF13A, KIF13B, KLK6, KTN1, LAMP1, LAMP2, LANCL1, LGI3, LIMCH1, LIPA, LLGL1, LMTK1, LPAR1, LRCH3, LSS, MAL, MAN2A1, MAN2A2, MAP1LC3B, MAP4K4, MAP4K5, MAP7, MAP7D1, MAPK8IP1, MAPRE2, MARCKSL1, MAT2A, MBNL2, MBOAT2, MBP, MCAM, MEGF9, MOBP, MOG, MSMO1, MTMR10, MVB12B, MYLK, MYRF, NCOA7, NDE1, NDUFS7, NECTIN1, NECTIN3, NENF, NFASC, NIPAL3, NKX6-2, NOL4L, NPC1, NRBP2, OLIG1, OMG, OPALIN, PACS2, PADI2, PAFAH1B2, PAPSS1, PCBP4, PCDH10, PCDH9, PDE6B, PDE8A, PEX5L, PFDN2, PGRMC1, PHLDB1, PHLPP1, PHYHIPL, PIK3C2B, PIP4K2A, PLEKHA1, PLEKHB1, PLEKHH1, PLLP, PLP1, PPP1R14A, PRDM2, PRKCZ, PRR18, PTGDS, PTK2, PTN, PTPRD, PXK, QKI, RAB5B, RAP1A, RAP1GDS1, RAP2A, RAPGEF5, RASSF2, RDH11, REEP3, REXO2, RFFL, RICTOR, RNASE1, RNF13, RNF141, RNF220, ROGDI, RRBP1, RSRP1, RTKN, RTN3, RTN4, RUFY2, RYBP, S100B, SCARB2, SCD, SCD5, SECISBP2L, SELENOP, SELENOW, SEMA4C, SEMA4D, SEPTIN4, SEPTIN7, SEPTIN8, SGCB, SH3BP5, SH3GL3, SH3GLB2, SH3TC2, SHTN1, SIK3, SIRT2, SLAIN1, SLC12A2, SLC22A15, SLC24A2, SLC31A2, SLC38A2, SLC44A1, SMARCA5, SORT1, SOX10, SPAG9, SPECC1, SPTLC2, ST18, ST3GAL5, ST6GALNAC3, STK39, STMN4, STRN, STX4, SYNGR2, SYNJ2, SYT11, TCP11L2, TF, TIMP2, TM9SF3, TMED7, TMEFF1, TMEFF2, TMEM144, TMEM151A, TMEM184B, TMEM50A, TMEM63A, TMTC2, TNIK, TOM1L2, TPPP, TRIM2, TRIP12, TSC22D4, TSPAN15, TTLL11, TTLL5, TTLL7, TTYH1, TTYH2, UBB, UBL3, UGT8, UNC5C, USP32, USP54, VSTM2B, WASF1, WNK1, WSB1, ZCCHC24, ZDHHC9, ZEB2, ZFYVE16, ZNF189, ZNF24, ZNF488, ZNF644

Column: 41467_2024_48195_MOESM8_ESM.xlsx-Micro-gene
Genes (107): A2M, ADAM28, ADGRG1, ANKRD10, ANKRD44, AP1B1, APBB1IP, APOE, ARAP1, ARHGEF1, ARMC8, ARRB2, ATM, BHLHE41, BIN1, C3, CACNB4, CD74, CDC42SE1, CDK5RAP3, CEBPD, CELF2, CHD2, CHD7, CLK1, CLK4, CNPY3, CSF1R, CSF2RA, CSF3R, CTDSP2, CTSB, DDX17, DDX5, DENND11, DIP2A, DOCK4, EPB41, EVL, FAT2, FMNL3, FTH1, FTL, GAK, GGA2, GLCE, GNA13, GNAI3, GNB4, GRK3, HERPUD1, HMGN1, HTRA1, IFNGR1, IFRD1, IKBKB, IL16, ITGAX, ITM2B, ITPR2, KCTD12, LAPTM5, LENG8, MAF, MCF2L, MDM4, NEUROD1, OGFRL1, OLR1, P2RY12, PFKFB3, PICALM, PIKFYVE, PLEKHO1, PLXDC2, PNISR, PSAP, RABGAP1L, RASGEF1C, RASSF4, RBM39, RBM5, RBM6, RGS1, RNASE1, RNASET2, SAT1, SFMBT2, SGK1, SLCO2B1, SMAP2, SORL1, SPI1, SPP1, SRGN, SRRM2, STAB1, TMSB4X, TSC22D3, USP4, VASH1, VHL, VPS13B, VPS13C, WDR33, ZFP36L1, ZNRF2

Column: 41467_2024_48195_MOESM8_ESM.xlsx-ExN3-gene
Genes (780): AAK1, AAMP, ABCA3, ABCA5, ABCC5, ABLIM2, ABR, ACADVL, ACHE, ACOT7, ACSL6, ACTL6B, ADAM11, ADAM23, ADAM33, ADCY1, ADCYAP1R1, ADD2, ADGRB1, ADGRB2, ADGRL1, ADGRL3, AFDN, AGAP1, AGAP2, AGRN, AGTPBP1, AKAP12, AKAP6, AKAP7, AKAP9, AKR1B1, AKT3, ALCAM, AMPH, ANK2, ANKRD13B, ANKRD13D, ANKRD52, ANO8, ANXA6, AP1G2, AP2A1, AP2M1, AP3B2, APBB1, APC, APP, ARHGAP23, ARHGAP33, ARHGDIA, ARHGDIG, ARHGEF10L, ARHGEF17, ARHGEF4, ARL10, ARL8A, ARPP21, ARRB1, ASIC1, ATL1, ATP1A3, ATP1B1, ATP2A2, ATP2B2, ATP2B4, ATP2C1, ATP6V0A1, ATP6V0B, ATP6V0C, ATP6V1A, ATP6V1B2, ATP9A, ATRNL1, ATRX, B4GALNT1, B4GALNT4, B4GALT5, BAG1, BAG6, BARHL1, BASP1, BBLN, BCL11A, BDP1, BEX1, BICDL1, BMERB1, BRF1, BRSK1, BTBD2, C1QTNF4, C2CD5, CA10, CACNA1B, CACNA1D, CACNA1E, CACNA1G, CACNA2D1, CADM1, CADM2, CADPS, CALB2, CALM2, CALM3, CALN1, CAMK2B, CAMK2N1, CAMK2N2, CAMKV, CAMTA1, CAMTA2, CAPN1, CAPRIN2, CARMIL3, CARTPT, CASK, CASKIN1, CC2D1A, CCDC124, CCDC82, CCDC85B, CCDC88A, CCDC92, CCNI, CCPG1, CCSER2, CCT6A, CD99L2, CDH23, CDH8, CDK14, CDK18, CDK5R1, CDKN2D, CDS2, CELF2, CELF3, CELF4, CEND1, CENPT, CEP170B, CERT1, CES4A, CFAP298, CFL1, CHD3, CHD5, CHGA, CHL1, CHPF, CHRD, CHRM3, CHST1, CIC, CKAP5, CLASP1, CLASP2, CLIP2, CLIP3, CLSTN1, CLSTN3, CLTB, CLVS2, CMIP, CNIH2, CNRIP1, CNTN3, CNTNAP1, CNTNAP5, COL21A1, COL6A1, COTL1, COXFA4, CPNE6, CPNE9, CRABP1, CRACD, CRELD2, CRMP1, CSPG5, CTIF, CTNNBIP1, CYC1, CYFIP2, CYP26B1, DACH1, DBN1, DBNL, DCLK1, DCTN1, DCTN2, DCTN3, DCX, DDAH2, DDHD2, DDRGK1, DEAF1, DKK3, DLG4, DLGAP4, DMWD, DNAJA2, DNAJC5, DNAJC6, DNER, DNM1, DPF1, DPF3, DPP10, DPP6, DPP7, DPYSL3, DPYSL5, DTX3, DTX4, DYNC1I2, DYNC2I1, DZIP1, ECPAS, EEA1, EEF1A2, EFR3A, EFR3B, EIF4E3, ELAVL2, ELAVL3, ELAVL4, ELFN2, ELMO1, EMC10, ENC1, ENO2, ENTPD6, EPB41L1, EPHA7, EPN1, EPS15, ERC2, ESRRG, EVL, EXOC7, FAM131B, FAM13B, FAM171A2, FAM219A, FAM3C, FAM43A, FASN, FBXL16, FBXO44, FER, FGF12, FGF14, FGFR1, FGFR2, FHOD3, FKBP8, FLOT2, FMNL1, FNBP1L, FNDC4, FRAS1, FRY, FSCN1, FSD1, FSD1L, FSTL5, FXYD7, FZD3, G3BP2, GABBR2, GADD45GIP1, GAK, GALNT9, GAP43, GBA2, GDAP1, GDI1, GIT1, GNAO1, GNAQ, GNB1, GNB2, GNB5, GNG3, GOLGA3, GOLGA7B, GOLM1, GP1BB, GPAT4, GPC1, GPR162, GPRASP1, GPRIN1, GRIK1, GRIK3, GRIN1, GRIN2C, GRIN3A, GRIPAP1, GUK1, H1-0, HCFC1R1, HCN2, HDAC5, HDGFL3, HES4, HGS, HID1, HK1, HMOX2, HOMER2, HPCA, HRAS, HS3ST4, HS6ST1, HSD17B4, HSP90AA1, HSP90AB1, HTT, IDS, IDUA, IFRD1, IGSF21, IGSF8, INA, INF2, INPP5F, INTS3, IQSEC1, IRGQ, IRX1, IRX2, JAKMIP2, JPH3, JPH4, KALRN, KCND2, KCNH5, KCNIP2, KCNJ6, KCNQ2, KCNQ3, KCNQ5, KDM2B, KHDRBS3, KIAA0408, KIDINS220, KIF1A, KIF21A, KIF21B, KIF2A, KIF3A, KIF3B, KIF3C, KIF5A, KIF5C, KIFAP3, KIFC2, KLC1, KLF7, KLHL22, L1CAM, L3MBTL1, LASP1, LGALS1, LGI4, LIN7C, LINGO1, LMO3, LMO4, LMTK3, LPCAT1, LPCAT4, LPIN2, LRRC4B, LRRC7, LY6H, MAGEH1, MAP1B, MAP1LC3A, MAP2, MAP3K12, MAP6, MAP7D1, MAPK1, MAPK8, MAPRE2, MAPRE3, MAPT, MAST1, MAST2, MATCAP1, MCRIP1, METTL26, MGAT3, MGAT4B, MICAL1, MINK1, MLLT1, MLLT11, MPHOSPH8, MPP3, MPPED2, MROH1, MTCH1, MTCL3, MTMR3, MTMR4, MVD, MXRA7, MYCBP2, MYH10, MYL6B, MYO18A, MYRIP, NAP1L5, NAPB, NAT14, NAV1, NAV3, NBEA, NCAM1, NCAN, NCDN, NCS1, NDFIP1, NDRG4, NDST4, NECAB3, NECTIN1, NEDD4L, NEFL, NEFM, NEURL1, NGEF, NGRN, NMNAT2, NOP56, NOS1, NOVA2, NPDC1, NPEPPS, NPTN, NRBP2, NRCAM, NREP, NRG1, NRXN2, NRXN3, NSD3, NSF, NSG1, NSG2, NT5C3B, NTNG1, NUDCD3, NWD2, NYAP1, OBSCN, OGA, OGDHL, OLFM1, OPTN, OSBP2, OSBPL8, PA2G4, PACSIN1, PAFAH1B1, PALM, PALM2AKAP2, PATJ, PCDH7, PCGF3, PCLO, PCMT1, PCSK1N, PDHA1, PDXP, PDZD4, PDZD7, PEBP1, PEG3, PFKFB3, PFKM, PFKP, PGM2L1, PGP, PGRMC1, PHACTR1, PHF14, PHYHIP, PIK3R2, PINK1, PIP5K1C, PITPNA, PITPNM1, PJA1, PJA2, PKD1, PKIA, PKM, PLD3, PLEC, PLEKHA5, PLEKHA6, PLEKHB2, PLPPR2, PLPPR3, PLXNA4, PLXNC1, PMM1, PNCK, PNMA2, PNMA8B, PODXL2, POLR1D, POLR2A, POMGNT1, PPFIA2, PPFIBP1, PPP1R14C, PPP1R9B, PPP2R2C, PPP2R5B, PPP3CA, PPP3CB, PPP5C, PREPL, PRKAG2, PRKAR1A, PRKAR1B, PRKCZ, PRKG1, PRMT2, PRNP, PRPSAP1, PRRC2B, PSD, PSD2, PTMS, PTPN5, PTPRA, PTPRN, PTPRN2, PTPRS, PTPRU, PURG, QTRT1, R3HCC1, R3HDM2, RAB11FIP3, RAB11FIP4, RAB3A, RAB3GAP1, RAB6A, RAB6B, RABEP1, RABGAP1L, RAC3, RANGAP1, RAP1GAP, RAP1GAP2, RAP1GDS1, RAPGEF6, RAPGEFL1, RASGRF1, RASGRP2, RASSF7, RBFOX2, RBFOX3, REEP2, REEP5, REPS1, RGMB, RGS11, RIMS4, RNF11, RNF144A, RNF157, RNF187, RNF40, RNF44, ROBO2, RSRP1, RTL8C, RTN1, RTN3, RTN4, RUFY3, RUNDC3A, RUSC1, S100A6, SAMD12, SAMD5, SANBR, SARAF, SBF1, SBK1, SCAMP5, SCG2, SCN1A, SCN1B, SCN2A, SCN3B, SCN8A, SCN9A, SDC3, SEC11C, SEMA6B, SEPTIN11, SEPTIN3, SEPTIN5, SERINC1, SEZ6L, SEZ6L2, SFXN3, SGSM2, SGSM3, SH2B1, SH3PXD2A, SHANK1, SHANK2, SHISA9, SHTN1, SIN3B, SKIC3, SLC17A6, SLC23A2, SLC25A12, SLC25A22, SLC25A23, SLC25A39, SLC36A1, SLC4A10, SLC4A3, SLC4A8, SLC75A1, SLC8A1, SLC9A6, SMARCA2, SMARCD3, SNAP25, SNAP91, SNCA, SNCB, SNN, SNPH, SNU13, SORBS2, SOX4, SOX5, SPAST, SPG7, SPIN1, SPIRE1, SPIRE2, SPOCK2, SPRN, SPRYD3, SPTAN1, SPTB, SPTBN1, SPTBN4, SRPK1, SRPK2, ST6GALNAC5, ST6GALNAC6, ST7, STAU2, STK25, STK39, STMN2, STMN3, STMN4, STRBP, STRIP1, STRN4, STX1A, STX7, STXBP1, SUGP2, SULF2, SUMO3, SUN1, SV2A, SV2B, SYN1, SYN2, SYNGAP1, SYNGR3, SYP, SYT1, SYT13, SYT3, SYT5, TANC2, TAOK2, TAPBP, TARBP1, TCAF1, TCEAL2, TCEAL4, TCERG1, THY1, TIMP2, TLE2, TLE5, TMEFF1, TMEM132A, TMEM145, TMEM178A, TMEM178B, TMEM185A, TMEM240, TMEM59L, TMOD2, TMSB10, TMX4, TNPO2, TNRC6A, TNRC6C, TRH, TRIM2, TRIM36, TRIM7, TRIM9, TRNP1, TRO, TSPYL1, TTBK1, TTLL7, TUB, TUBB, TUBB2A, TUBB2B, TUBE1, TUSC3, UBE2O, UBR4, UBTF, UCHL1, UNC13A, UNC5C, URI1, USP24, USP9X, VAMP2, VARS2, VAT1, VGF, VOPP1, VPS9D1, VSNL1, VSTM2B, WASF1, WDR6, WHRN, WNK2, WSB1, WSB2, XPR1, YBX1, YPEL3, YWHAG, YWHAH, YWHAQ, YWHAZ, ZBTB47, ZC3H13, ZC3H15, ZC3H7B, ZFPM2, ZIC2, ZMIZ1, ZMIZ2, ZNF518A, ZNF83, ZSWIM8

Column: 41467_2024_48195_MOESM8_ESM.xlsx-Astro3-gene
Genes (302): ABAT, ABHD2, ABI1, ABI2, ACADVL, ACSL6, ACSS1, ADCYAP1R1, ADD1, ADGRG1, AHCYL1, AIF1L, AKAP11, AKT2, ALDH1L1, ALDH6A1, ALDOC, AMER2, ANKFY1, ANO8, APC, APC2, APOE, AQP4, ARHGEF1, ARRDC3, ASAP2, ASH1L, ASPH, ATN1, ATP13A4, ATP1A2, ATP1B2, BCL6, BCR, BPTF, BRD2, C1QTNF3, CADPS2, CAMTA1, CAPN2, CCDC80, CCNL2, CDC42EP4, CDK13, CDK9, CHD2, CHL1, CLU, CNN3, CNR1, CNTFR, COL16A1, COL27A1, COMT, CPE, CPEB4, CPSF7, CSMD2, CSRP1, CST3, CTNNB1, CTNND2, CYP26B1, DACH1, DBI, DCLK1, DCLK2, DDAH1, DDIT4, DDR1, DENND11, DENND2B, DHX36, DIPK2A, DMD, DMPK, DPY19L3, DPYSL3, DTNA, DZIP1, EDNRB, ENSA, EPS15, FABP7, FAM181B, FGFR1, FGFR2, FNBP1L, FREM1, FRMD4A, FRMPD2, FZD3, GABBR1, GABBR2, GABRB1, GALNT16, GDF10, GJA1, GLUD1, GLUL, GNB4, GOLM1, GPM6A, GPM6B, GPR37L1, GPRC5B, GRIA1, GRIA4, GRID2, GRIK1, GRIN2C, GRINA, GRK3, GRM4, H2BC21, HEPACAM, HES1, HES4, HES5, HIF3A, HTRA1, ID2, ID4, INTS3, ITGA7, ITPR2, JAKMIP2, JUN, KAT2B, KAZN, KCTD12, KCTD3, KDM3A, KIAA1549L, KIF1B, KLHDC8A, KLHL25, LCAT, LFNG, LIFR, LIMCH1, LIX1L, LMBRD1, LONP2, LPCAT1, LRP1, LRP4, LRP8, LRRC3B, LTBP3, LZTS3, MAP2, MAP3K5, MAPK10, MAPK4, MARCKS, MARK3, MBOAT2, MCTP1, MEIS1, METRN, MFGE8, MINK1, MLC1, MMD2, MSI2, MT3, MTMR3, MTSS2, MYO6, NAV1, NCAN, NDRG2, NDRG4, NEDD4L, NFIB, NIPBL, NKAIN4, NME3, NMNAT2, NPAS3, NR2F1, NRBP2, NRCAM, NTM, NTRK2, NTRK3, OSBPL9, PAX3, PAX6, PBX1, PCDHGC3, PDCD6, PDE4D, PEA15, PFKFB3, PHF1, PIK3R1, PIP4K2B, PITPNC1, PLCG1, PLPP3, PNRC1, POGZ, PON2, POU3F3, PPP2R1B, PREX2, PRKG1, PSD2, PSMB10, PSMF1, PTCH1, PTN, PTPRT, PTPRZ1, PYGB, QTRT1, RALGPS1, RAPGEF3, RASSF2, RBM33, RELN, RFTN2, RFX3, RGCC, RGMA, RHOB, RHPN1, RTF1, S100B, SCD5, SCG3, SCRIB, SDC3, SEC14L1, SEMA6D, SEPTIN4, SERPINE2, SESN3, SFPQ, SIN3B, SLC12A4, SLC1A2, SLC1A3, SLC38A1, SLC3A2, SLC44A2, SLC4A4, SLC6A1, SLC6A11, SMOC1, SOBP, SORBS1, SOX2, SOX5, SPARCL1, SPON1, SPRY2, SRGAP3, SSBP2, ST8SIA1, STX6, TCF12, TCF4, TIMP4, TM9SF3, TMOD1, TMT1A, TNC, TNIK, TOGARAM2, TOM1L2, TRIM8, TRIM9, TRMT9B, TRPM3, TSPOAP1, TTLL5, TTYH1, TTYH3, TUBB2A, TUBB2B, TXNIP, UNC80, VAT1L, VEGFA, VIM, VPS52, WASF3, WDR6, WIPF2, WSB1, ZBTB18, ZBTB20, ZFP36L1, ZFYVE21, ZIC5, ZNF518A, ZNF704, ZNF711

Column: 41467_2024_48195_MOESM8_ESM.xlsx-ExN4-gene
Genes (413): AAK1, ABCA5, ABLIM3, ACTL6B, ADAM22, ADCY1, ADGRB2, ADGRL3, AFDN, AFF2, AGAP2, AIG1, AKAP12, AKAP9, AMPH, ANK3, AP1M1, APBA2, APC2, ARHGAP44, ARHGEF25, ARK2C, ARPP21, ASIC1, ATP1A3, ATP2B1, ATP2B2, ATP6V1G2, ATP9A, ATRX, BAIAP2, BARHL1, BCR, BICD1, BICDL1, BLCAP, BLTP1, BLTP2, BPTF, BRINP1, BRSK2, BTBD3, BTG1, C1orf21, CABIN1, CABP7, CACNA1B, CACNA1E, CACNA1G, CACNA2D1, CADM3, CADPS2, CAMK2B, CAMK4, CAPZA2, CBLN1, CCDC136, CCDC175, CCNG2, CCNI, CCSER1, CD24, CDH23, CDK5RAP3, CELF2, CELF3, CELF4, CELF5, CENPT, CEP112, CFAP298, CHD5, CHD7, CHGB, CHL1, CLASP2, CLK4, CLVS2, CNIH2, CNKSR2, CNNM3, CNR1, CNRIP1, CNTFR, COL18A1, COL27A1, COL6A1, COQ9, CPLX2, CRMP1, CSMD2, CUX1, DACH1, DACT1, DBN1, DCLK3, DEAF1, DHX36, DIP2B, DIRAS2, DISP2, DISP3, DLG2, DMTF1, DNER, DNM1, DPF3, DPYSL3, DPYSL4, DPYSL5, DSEL, DUSP4, DYNC1I1, EIF4E3, ELAVL3, ENTPD6, EOMES, EPHA7, EPS8, ERC1, ERCC6L2, ESRRG, ETV1, FAM110B, FAT2, FBRSL1, FBXW7, FGF14, FLCN, FNBP1, FNBP1L, FRRS1L, FRY, FSTL4, FSTL5, FUT9, GABBR1, GFOD2, GGT7, GLCE, GNAO1, GNB5, GNG2, GNG4, GPC1, GPHN, GPM6A, GPRASP1, GRIA2, GRIK1, GRIN2C, GRK5, GRM1, GRM4, GSG1L, GTF2H4, H3-3A, HDGFL3, HECTD1, HERC3, HIVEP2, HMGN1, HNRNPD, ICA1L, IDUA, IGFBPL1, IGSF21, INPP4A, INSM1, IP6K2, ISLR2, KCNC3, KCNJ3, KCNK1, KCTD12, KDM1A, KDM4B, KDM5C, KHDRBS3, KIAA0513, KIAA1549L, KIDINS220, KIF21B, KIF5C, KIFC2, KIRREL3, KLHL22, KLHL3, KMT5B, L1CAM, L3HYPDH, LAMB1, LANCL2, LCORL, LHFPL6, LIN7A, LIN7C, LRP8, LRPPRC, LRRN1, LUC7L3, MAB21L1, MADD, MAP1LC3A, MAP3K12, MAPK10, MAPK8, MAPK9, MAPKBP1, MAST1, MATCAP1, MATCAP2, MCTP1, MDGA1, ME3, MEIS1, MEST, MGAT5, MICAL2, MMP24, MPP3, MPRIP, MSRA, MTCL2, MTMR3, MTMR4, MTSS1, MYEF2, NBEA, NCOA7, NDUFA13, NEDD4L, NEGR1, NELL2, NETO2, NEURL1, NEUROD1, NEUROD2, NFIB, NNAT, NREP, NRGN, NRXN1, NSG2, NTRK3, OLFM1, OSBPL2, OXR1, PACS1, PACSIN1, PAFAH1B1, PAK1, PATJ, PAX6, PCBP4, PCGF3, PCLO, PDCD6, PDE1A, PDE1C, PDE4D, PDZD4, PEG3, PELI2, PEX5L, PHACTR1, PHC1, PHF20L1, PHYHIP, PILRB, PJA1, PKIA, PKIB, PKM, PLA2G4B, PLCB4, PLXNA2, PODXL2, PPFIA4, PPP1R14C, PPP1R1A, PPP6R2, PRDM8, PRKACB, PRKCB, PSD3, PTMS, PTPRM, PTPRO, PTPRS, RAB3IP, RABGAP1L, RALGPS1, RAP1GAP2, RASGEF1C, RELN, REV3L, RGMB, RGS11, RGS12, RIMS1, RNF112, RNF44, RPH3A, RTN1, RUNX1T1, SAFB, SAMD14, SAMD3, SBK1, SCAMP5, SCG2, SCN1B, SCN3B, SCRN1, SCRT1, SEPTIN3, SEZ6, SFPQ, SFXN3, SH3BP5, SHF, SLA, SLC2A11, SLC38A1, SLC8A1, SLITRK5, SMARCB1, SMARCD3, SOBP, SOCS7, SOX4, SPHKAP, SPOCK1, SPON1, SPTAN1, SPTBN4, SRA1, SRC, SRPK1, SSTR2, ST6GAL2, STAU2, STX1B, STXBP1, STXBP5L, SV2B, SYN2, SYNE1, SYNE2, SYNPR, SYT1, SYT13, SYT4, SYT7, TANC2, TARBP1, TBC1D9, TCERG1L, TENM1, TERF2IP, TIAM1, TLE2, TLL1, TMEM132A, TMEM145, TMEM158, TMEM178A, TMEM255B, TMEM59L, TMEM63C, TNKS, TNRC6B, TRH, TRMT9B, TRPC3, TRPM3, TRRAP, TSPAN4, TSPAN9, TSPOAP1, TTBK1, TTC3, TUBB2A, TUBB2B, TUBE1, UBE2QL1, UBTF, UNC13A, UNC5C, UNCX, USP22, USP24, USP3, VARS2, VPS36, VWC2, WASF3, WDR33, WDR82, XKR7, ZBTB18, ZIC1, ZIC2, ZIC4, ZIC5, ZMIZ2, ZNF337, ZNF462, ZNF521, ZNF544, ZNF711, ZNRF2

Column: 41467_2024_48195_MOESM8_ESM.xlsx-Erythro-gene
Genes (64): ADIPOR1, AHSP, ALAD, APOLD1, ATP11B, BRD4, BSG, BTG2, CA2, CAVIN2, CLDN5, CLK1, COL4A1, COL4A2, DNM1L, EGFL7, EGR1, EMC4, EPAS1, ESYT2, FLT1, FN1, H1-2, H1-3, HBA2, HBB, HBM, HDDC2, HK1, IDH3B, IER2, IGFBP3, IKBKB, ITM2A, MAP2K2, MCL1, NDUFA2, NHERF2, NR4A1, OPA1, OTUB1, PPFIBP1, PRDX2, RGCC, S100A6, SLC16A1, SLC25A37, SLC25A39, SLC2A1, SLC7A5, SPARC, SPECC1, SPTB, SRGN, SRRM1, STOM, TFRC, TIMP3, TOP1, TSC22D1, UBAC1, UQCRB, YBX1, ZFP36

Column: 41467_2024_48195_MOESM8_ESM.xlsx-InN3-gene
Genes (435): AATF, ABAT, ABCF3, ACBD3, ACSL6, ACYP2, ADGRB3, AGPAT3, AKAIN1, AKAP6, AKR1B1, AKT3, ALDOC, ALKBH5, ANK1, ANTXR1, AP3D1, APC, ARF5, ARHGAP26, ARHGAP5, ARHGEF33, ARK2C, ARPC5L, ASIC1, ASPH, ATP1A3, ATP1B1, ATP2A2, ATP2A3, ATP2B2, ATP5F1A, ATP5F1B, ATP5F1D, ATP5PD, ATRNL1, AUTS2, B3GAT1, BAG1, BBLN, BCAR1, BHLHE22, BIRC6, BSCL2, BTBD2, BTBD3, BTBD8, BUD31, C11orf87, C12orf57, C12orf75, CA8, CACNA1G, CACNG7, CALB1, CALM2, CAMK2N1, CAMK2N2, CAMSAP2, CAPRIN1, CASC3, CASTOR2, CCDC184, CCDC88A, CCDC92, CCND2, CCSER2, CD24, CD99L2, CDC16, CDC42BPA, CDK13, CDK16, CEND1, CEP112, CERK, CFL1, CGREF1, CHN1, CIAO1, CIZ1, CKAP5, CKB, CLCC1, CLEC11A, CLIP3, CLPB, CLSTN3, CMPK1, CNIH2, CNR1, COPE, CORO1C, CORO2B, COTL1, COX4I1, COX6A1, COX7C, COX8A, COXFA4, CPEB4, CPLX1, CPLX2, CRKL, CRMP1, CSDE1, CSGALNACT2, CST3, CUL3, DBI, DBN1, DCLK1, DCX, DDAH1, DDIT4, DDX24, DDX6, DGKZ, DIPK2A, DISP3, DLG4, DLGAP4, DNAJA2, DNER, DSTN, EBF1, EBNA1BP2, EEF1A2, EEF1G, EIF3A, EIF4A1, EIF4A2, EIF4H, EIF5B, ELAVL3, ELMOD1, EML5, EPB41, EPB41L3, EPS15L1, ESRRA, EXOC6B, FAIM2, FAM107A, FBXL17, FBXL3, FGL2, FNDC5, FOXP4, GABBR1, GABRA1, GABRB2, GAD1, GALNT11, GALNT17, GFM1, GNB5, GNG13, GNG2, GNG4, GOLIM4, GOLM1, GP1BB, GPRC5B, GPX4, GRIA1, GRID2, GRID2IP, GRIK1, GRK3, GRM1, HAGH, HAPLN4, HCN2, HDGFL3, HECTD1, HEPACAM, HIPK2, HNRNPC, HOMER3, HOPX, HPCAL1, HSP90AA1, HSPA8, HUWE1, ID2, ID4, IGLON5, INA, INO80B, INPP5A, INSYN1, ITGAV, ITPR1, JAKMIP2, KALRN, KCNAB1, KCNC1, KCNC3, KCNMA1, KCTD12, KCTD13, KCTD2, KIAA0408, KIF3C, KIF5C, KLHL5, L1CAM, LANCL1, LAPTM4B, LCORL, LDHB, LDLRAD4, LGALS3BP, LPCAT4, LPIN2, LPL, LSAMP, MAP1A, MAP4, MAPRE3, MAST1, MEGF9, MGAT5B, MGST3, MIF, MLF2, MLLT11, MPRIP, MRNIP, MT-ATP6, MT-CO2, MT-CO3, MT-CYB, MT-ND1, MT-ND2, MT-ND3, MT-ND4, MT-ND4L, MT-ND5, MT-ND6, MT3, MTCL3, MTSS1, MTSS2, MYH10, MYO16, MYO5A, NARS1, NBEA, NCAM2, NCAN, NCS1, NDRG2, NDRG4, NDUFA2, NDUFA3, NDUFA8, NDUFAF8, NDUFB10, NDUFB6, NDUFB9, NDUFS6, NDUFV1, NECAB3, NEFH, NEFM, NELL2, NES, NIPSNAP2, NOVA2, NPTN, NRK, NSF, NSG1, NSG2, NUDT3, OGDHL, PBRM1, PCDHGC3, PCP2, PCP4, PCSK1N, PDCD4, PDE4D, PEA15, PEBP1, PFKFB3, PGAM1, PINK1, PITPNM1, PLA2G12A, PLPPR2, PLPPR4, PNN, POLR2F, POLR2I, PPDPF, PPM1H, PPOX, PPP1R17, PPP1R1B, PPP1R9B, PPP2R5D, PPP3R1, PRDM8, PRDX2, PRKCA, PRKCG, PRNP, PSD2, PSD3, PTMS, PTPN4, PTPRM, PTPRZ1, PVALB, RAB10, RAB3A, RASAL2, RBFOX2, REEP2, RGS7BP, RGS8, RNF141, RORA, RRP36, SBK1, SCAMP5, SCG3, SCN3B, SDC3, SEC14L1, SEL1L, SELENOW, SENP2, SEPTIN5, SESTD1, SET, SETD3, SEZ6L, SH2B1, SHANK1, SHANK2, SHISA6, SLC1A6, SLC25A4, SLC38A1, SLC44A2, SLC4A10, SLC6A1, SMDT1, SNCB, SNCG, SNX27, SOBP, SOD1, SORL1, SPIRE1, SPOCK1, SPRY2, SPRYD3, SPTAN1, SPTBN2, SPTSSA, SS18L1, SSBP3, STAU1, STMN2, STRAP, STRBP, SUGP2, SULF2, SULT4A1, SUMO3, SYP, SYT7, TAF10, TANC2, TCEAL3, THY1, TIMM13, TIPRL, TMEM132A, TMEM14A, TMEM184B, TMX4, TOMM7, TRAK2, TRAPPC3, TRAPPC5, TRIM67, TRPC3, TSPAN3, TSPOAP1, TTC3, TUB, TUBB2A, TUBB2B, TUFM, TXNL1, TXNL4A, UBA52, UBE2E2, UBE2V1, UBR5, UQCR10, UQCR11, UQCRB, UROS, USP47, VAMP2, VEGFB, VPS26B, VPS41, VSTM2L, WASF3, WDFY3, WIZ, WSB2, XKR6, YWHAE, YWHAH, YWHAQ, YWHAZ, ZBTB44, ZC3H13, ZCCHC24, ZDHHC14, ZFR, ZFYVE9, ZMYM2, ZNF521, ZNF644, ZNRF1

Column: 41467_2024_48195_MOESM8_ESM.xlsx-InN4-gene
Genes (447): AAGAB, AAMP, AASDHPPT, ABAT, ABCG4, ABHD6, ABR, ACHE, ACSL4, ACSL6, ADAM11, AFF2, AGAP2, ALDH5A1, ALDOC, AMOTL1, AMPH, ANKS1B, ANO4, ANOS1, AP2M1, AP3D1, APBA1, APLP2, APP, ARCN1, ARF5, ARHGAP26, ARHGAP5, ARMH3, ATP1A3, ATP1B1, ATP2A2, ATP2C1, ATP6V0A1, ATP6V0C, ATP6V1A, ATP6V1H, ATPAF1, AUTS2, B3GALNT1, B3GAT1, B4GALT5, BAG1, BCCIP, BDP1, BEX4, BHLHE22, BRSK1, BSCL2, BTBD3, BTBD8, C11orf96, C1QTNF4, CA10, CACNA1D, CACNB3, CACNB4, CACNG3, CADM3, CADPS, CALB2, CALM3, CAMK2N1, CAMK2N2, CASKIN1, CASTOR2, CCDC88A, CCNI, CD99L2, CDH22, CDKN2D, CEP63, CHD5, CITED2, CKB, CLCN7, CLIP3, CLSTN1, CLSTN3, CNIH2, COL24A1, COPS2, COPS6, COPS7A, COX7A2L, COXFA4, CPLX1, CPLX2, CPLX4, CRACD, CSDE1, CSK, CSMD1, CTTNBP2, CUL4B, CXXC5, CYGB, DCTN6, DDT, DDX24, DDX42, DELE1, DGKD, DGKZ, DHX30, DISP3, DKK3, DLGAP1, DNAJB11, DNAJC6, DNER, DNM1, DPF3, DTX1, DUSP10, DYM, ECSIT, EEF1A2, EFNA5, EFR3A, EFR3B, ELAVL2, ELAVL4, ELMO1, ELMOD1, EML2, EML5, ESRRG, EVL, FAM163B, FAM234B, FAM3C, FCHO1, FLRT2, FNDC5, FRMD4A, FRRS1L, FSCN1, FSD1, FSTL5, GAD1, GAD2, GALNT11, GALNT16, GALNT17, GAS6, GDAP1L1, GDI1, GFOD1, GHITM, GNAO1, GNG2, GNG3, GNG7, GPR158, GRIA3, GRIA4, GRID2, GRIK3, GRK3, GRM2, GRM3, GTF2F1, GUCY1A1, HAGH, HGS, HOMER2, HOMER3, HPCAL4, HSP90AA1, IDH3A, IGLON5, INA, INPP4B, INPP5F, INSYN1, IQSEC1, ISCU, KALRN, KCNC4, KCNMA1, KCTD13, KDM4A, KIAA0513, KIF1A, KIF21B, KIF3A, KIF5C, KIFAP3, KIT, KLC2, LAPTM4B, LBR, LGI2, LHFPL6, LIMK1, LINGO1, LONRF2, LSAMP, LY6H, LZTS3, MADD, MAP1LC3A, MAP2K4, MAP3K13, MAP3K9, MAP4, MAP7D1, MAPK8, MAPK8IP2, MAPK9, MFN2, MGAT3, MGAT5, MKLN1, MLLT11, MOAP1, MPP3, MPPED2, MROH1, MXRA7, MYO16, MYO19, NAP1L5, NAPB, NAPG, NARS1, NAV1, NBEA, NCS1, NDRG4, NDUFA8, NDUFAF8, NDUFB5, NDUFB8, NDUFV1, NECAB3, NECTIN1, NICOL1, NPEPPS, NPTX1, NREP, NRG1, NRIP1, NRIP3, NRXN2, NRXN3, NSF, NSG1, NSG2, NSMF, NT5C3B, NTRK2, OAZ2, OBSCN, OGDHL, OLFM1, OPCML, OSBP2, OSBPL2, OXR1, PAFAH1B1, PAK1, PAPPA2, PARM1, PAX2, PBX3, PCLO, PCP4, PCYT2, PDE5A, PDXP, PDZD4, PENK, PFKP, PGM2L1, PGRMC1, PHYHIP, PJA1, PKM, PLEKHB2, PLPPR2, PLPPR3, PLXNA4, PLXNC1, PNMA1, PNMA2, PPIP5K2, PPM1A, PPM1B, PPM1H, PPM1L, PRDX2, PREPL, PRKACA, PRKAG2, PRKAR1A, PRKAR1B, PRPF40A, PRUNE2, PSMD3, PTDSS2, PTPRE, PTPRK, PTPRM, PTPRN2, RAB11FIP2, RAB12, RAB3A, RAB4A, RAB6B, RAP1GAP, RASGRF1, RASGRP2, RCAN2, RETREG2, RGMA, RGP1, RGS6, RGS7BP, RHOT2, RIMS4, RNF11, RNF157, RORA, RPH3A, RTN3, SARAF, SBK1, SCAMP5, SCG5, SCGN, SCN1B, SCRT1, SDC3, SEMA6D, SEPTIN5, SGSH, SGTB, SH2B1, SH3GL2, SIPA1L3, SKOR1, SLC23A2, SLC25A12, SLC25A27, SLC25A4, SLC32A1, SLC38A1, SLC41A3, SLC4A10, SLC4A3, SLC4A8, SLC6A1, SLC6A15, SLC6A5, SLC8A1, SLC9A6, SMARCC2, SMIM13, SMIM17, SMTN, SNAP25, SNAP91, SNCB, SNX32, SORCS3, SORL1, SPINT2, SPOCK1, SPTAN1, SRD5A1, ST3GAL5, STMN3, STRBP, SULF2, SULT4A1, SV2A, SYN2, SYN3, SYNDIG1L, SYP, SYT1, SYT12, SYT13, SYT3, SYT7, TARBP1, TBC1D9, TCP11L1, TENT4A, TFAP2B, THOC5, THY1, TIMP2, TLL1, TLN2, TMEM130, TMEM132A, TMEM185A, TMEM229B, TMEM240, TMEM68, TNPO3, TNR, TRAPPC9, TRIM67, TRIM7, TRIM9, TRMT9B, TRNP1, TSC22D1, TSPAN18, TSPAN3, TSPYL2, TTBK2, TTC9, TTC9B, TUB, TUBB2A, TUNAR, UBA3, UBE2QL1, UBTF, UCHL1, UNC5C, UNC80, UPF3A, UQCRC1, USP47, VAMP2, VCAN, VDAC2, VEGFB, VGF, VSTM2L, WASF1, WDR77, WIZ, XKR4, XPR1, YWHAG, ZDHHC16, ZFYVE9, ZNF385A, ZNF521
